Paper: PMC13768131
Gene lists read by software from the paper's tables and supplementary files (Rummagene). Names were converted to human gene symbols, whatever the organism studied; row order is not kept.

Column: v1.xml-Table_1-RNA-binding_protein
Genes (18): G3BP1, TAF15, FBL, EWSR1, NONO, DEK, ZC3HAV1, ALYREF, PABPN1, YBX1, DDX21, FUS, SRSF1, SFPQ, CIRBP, CHTOP, TARDBP, METTL14
